Gene lists read by software from the paper's tables and supplementary files (Rummagene). Names were converted to human gene symbols, whatever the organism studied; row order is not kept.

Genes (14): PAFAH1B1, MAP2, MAPRE1, NCKAP5L, MAP6D1, MAP1S, MID1, MAP4, MAPRE2, MAP1B, MAP9, MAPRE3, MID1IP1, CAMSAP1
Column: main.nxml--Gene

Paper: PMC11466077
